Paper: PMC12767429
Source: Rummagene, which extracts columns of genes from supplementary tables. Genes are given as human symbols even where the study used another organism, and not in the table's order.

Column: PADI-2025-4044371-s011.xlsx-Sheet1-Supplementary_Table_S9_Shared_up-regulated_geneset_and_shared_down-regulated_geneset
Genes (100): ANXA3, CASS4, HLX, PPP1R12B, PLEKHG3, LRRK2, ECE1, TP53I11, KIF3C, HSD17B11, INHBB, TEK, FCGRT, RGS18, SLC40A1, FLOT2, CLCN4, TBXAS1, ANGPT1, KBTBD7, ALPL, SKAP2, ARHGEF40, RNASET2, ZNF608, TRIOBP, CPQ, INKA2, SULT1A1, CSAD, LMNB1, SGK1, ST8SIA4, GCA, FES, OPRL1, CRISPLD2, RFLNB, BST1, EPHB4, MANSC1, NLRX1, TMEM119, PLXDC2, PDLIM7, MAPK3, TSPAN2, EEPD1, DRC12, PPARGC1A, ZFP36L1, PLBD1, FOS, RASSF2, OPLAH, FBXL13, TMEM91, MX2, RGS2, VSIR, RAB11FIP1, ACTN1, CPPED1, KCNE3, LASP1, MINDY1, CYP27A1, RNF130, PEX11G, COL9A3, ZNF66, SORL1, ASAH1, SECTM1, FAT4, PGGHG, GOLGA8K, ECHDC3, ERV3-1, JDP2, PYGL, LITAF, TSC22D3, ALPK1, ACSS3, PPP1R3B, BOK, DAAM2, FLOT1, C1RL, KIAA0825, ZNF467, TNFRSF10C, F2RL1, PDLIM2, RNF141, LIN7A, ALOX5AP, ZNF117, NHS

Column: PADI-2025-4044371-s011.xlsx-Sheet1-Unnamed_1
Genes (64): KCNH8, DYRK3, HDAC9, TMEM63B, LRRN3, COL19A1, EBF1, EPB41, SYN3, EDA, CISD2, NT5E, DNAJC6, GREM2, UBE2O, RYR1, SLC12A3, C3, HAGH, CACNA1F, GYPC, IRF6, C1orf116, ADD2, TAL1, MFSD2B, OCLN, CUX2, ACHE, ADAMTS4, DPF3, BCL7A, PCDH1, MMP14, SLC2A4, RGS6, KRT79, SLC35G2, NPIPB4, SMOX, C4orf50, SLC2A14, KIF14, PLEKHD1, PIP5KL1, PLA2G4C, RAPGEF5, UGT8, ESM1, FLT1, SFRP2, ELL3, RAB6B, REDIC1, SLC7A5, RIPOR3, TSPAN13, ST6GALNAC4, TMC5, CELSR3, KIAA1671, PLEK2, TESC, SLC4A1

Column: PADI-2025-4044371-s015.xlsx-Sheet1-Unnamed_5
Genes (11): SLC7A5, HDAC9, MMP14, RYR1, ACHE, SLC2A4, KCNH8, FLT1, CACNA1F, CISD2, SLC12A3
